Paper: PMC10299734
Source: Rummagene, which extracts columns of genes from supplementary tables. Genes are given as human symbols even where the study used another organism, and not in the table's order.

Column: ijms-24-10313.pdf-2-Unnamed_0
Genes (5): SLC25A5, DIO2, C2, C3, DIO3
